Paper: PMC3251868
Source: Rummagene, which extracts columns of genes from supplementary tables. Genes are given as human symbols even where the study used another organism, and not in the table's order.

Column: bjc2011530x7.xls-Sheet1-Supplementary_Table_S1_Primer_sequences_used_in_quantitative_reverse_transcriptase_PCRs
Caption: Click here for additional data file
Genes (10): AR, ATF3, DDIT3, DDIT4, ERG, KLF6, MT1F, MT1G, MYC, TXNIP
